Paper: PMC11062102
Source: Rummagene, which extracts columns of genes from supplementary tables. Genes are given as human symbols even where the study used another organism, and not in the table's order.

Column: AN20758251-16-01-004.nxml-Table_1-Gene
Genes (13): BRD9, HTT, LDHA, SCN1A, CCN1, EZH2, SYNGAP1, PCCA, SRSF1, FUS, CFTR, DMD, SNRPB
